Paper: PMC13753672 (part 32 of 61)
Source: Rummagene, which extracts columns of genes from supplementary tables. Genes are given as human symbols even where the study used another organism, and not in the table's order.

Column: PTR-40-6154-s001.xlsx-Sheet1-Unnamed_84
Genes (606): SLC38A7, HVCN1, ALS2CL, TMEM150A, ELOVL4, KRT76, ATF3, GCLM, TAF7L, IL12RB1, FOXF2, MIMS2, GCLC, SLC40A1, TALDO1, SORCS2, DUSP3, ZFAND2A, HSPB8, PTGS2, GSTA3, GABARAPL1, PROCR, CALR3, MANBA, ATP7A, KLHL38, DLGAP2, MFSD1, TCF23, DHRS3, CNNM2, ORAI2, ACAA2, LGR6, MOSPD1, FAM180A, GRINA, TLCD2, OTOG, MAOA, PXYLP1, PRRG4, ADAMTS7, GPN2, RNF157, GBA1, CD38, HMOX1, TMEM179, CADM4, EPPK1, ETS2, HMGCS2, CDPF1, IL1A, CLDN4, MAP1LC3B, RND2, GSTO2, ADAMTSL2, PLD3, CYTH3, MYLK2, INSIG1, ACOT13, TDRP, RAB31, FYB1, CPT1A, CTSD, CAT, ATP6V1H, HEXA, ZNF394, BRME1, ALS2, RNASE1, WBP2, RENBP, PNPLA7, NEU1, MOCS1, SCARB2, THBS2, TBC1D2, GSTA2, DEDD2, FRRS1, DEPDC7, PLIN2, ZXDA, OLFM1, CYP26B1, GPC1, GSTA1, UBE2T, ABCB6, ITGB7, SUMF1, MOCOS, SLC16A10, ATP6V0D1, UAP1L1, IBA57, IER3, CD93, CREG1, PHOSPHO1, VTCN1, PRTG, FAM20C, WDR81, IGFBP4, CLN5, SLC45A4, ALDH3A1, ATP8B3, SCG2, UGT1A8, SLC11A1, PTTG1IP, PTCH2, ACOX1, OSER1, GRTP1, RRAGC, PLBD2, SLCO4A1, RORC, SLC61A1, TMEM38B, PRR7, RAB20, ERO1B, DNMT3L, GAA, ABR, P2RY2, HSCB, TAF6L, GLMP, GPX4, PDE2A, AMDHD2, ZFYVE26, RNH1, SLC8B1, CD68, VMA12, ATP6V1C1, PRICKLE4, MCOLN1, TIMP4, MPEG1, ATP6V1D, USP39, TMEM154, ICA1L, GSTA5, OLR1, SLC1A2, SEMA4D, TEC, SLC39A10, MAMDC2, RUSC2, HMGA2, ALPI, GRHL2, GDPD1, FRAT2, SQSTM1, PNPLA2, M1AP, TMEM229B, CCDC3, PTRH1, CTSK, SLC41A3, TNFSF9, GALM, DBP, ATP13A2, VWF, CNBD2, EPHX1, GYG1, FTL, ALAS1, MINDY1, TXNRD1, VASH2, TMEFF1, NUDT15, MRGPRE, TLR4, LAPTM4B, UFSP1, RSAD2, SAMD12, MMP8, OBSCN, LEF1, TTLL7, CAMK2A, DPEP1, CLBA1, NYX, WFDC3, TMEM202, ATP6V0E2, ANKMY1, ITGB2, ATG9B, SEMA5A, CHPF2, TNFRSF1B, EPS8, LGALS8, LGMN, ADGRF5, DUSP9, GCH1, FLCN, CTSB, KRT16, LRRC24, GDNF, RETREG2, BDH2, TIFA, CD300A, GIPC2, RNF183, GALC, ENDOU, PLIN3, SORD, RIN2, B3GNT2, PLET1, SLC22A23, UBC, VAV3, GSTM1, MREG, C1QTNF5, NLRP10, SYNGR1, SLC25A44, SSTR5, ITPRIPL2, TMTC4, MYRFL, VPS26A, GSTP1, VAT1, CNGA3, AOC1, PNPO, CLCN7, PARD6G, GLA, FER1L6, CLN8, TMEM158, MROH1, CTSA, FGFBP1, FMNL3, CRY1, XDH, SIRAL1, XKRX, ASB4, ZXDC, TRNP1, TSKU, ETHE1, PITPNM2, RAP1GAP, DPP7, CSRNP1, SAYSD1, KLF11, TRAPPC2L, LIF, ANGPT2, LCP1, MGST1, DNASE2, KCTD19, HAVCR2, TNFRSF21, ARHGAP44, SPG21, SLC39A6, BAMBI, PPT1, VPS11, TUBA4A, INSL6, NPC1, SLC46A1, FGFR1, VPS37B, LY96, PEPD, ICA1, ARHGAP22, BCL2L15, DHTKD1, ADI1, MEP1A, GNPDA1, ALOXE3, KLHL21, PLAUR, MRPL45, SLC35F1, NHP2, ATP6V0B, PRKAR1B, LIPA, TNS4, SRXN1, CYFIP2, IL18RAP, TMEM192, ABHD4, PSAP, ACOX2, MARCHF10, CTSZ, PGAM2, GGA2, SCO2, SLC25A10, PLIN4, SGPL1, TOM1, GAREM2, TCN2, DPT, ETV4, FGF21, HOMER3, CTSW, MMP2, BID, KLHL30, HLF, GNS, ENTPD5, CHST11, ADSS1, ENPP2, SLC17A5, PLB1, CELSR1, XYLB, CYB5A, HSD11B1, MAPKAPK2, MLANA, NEO1, MGAT4B, PPP1R15A, SLC48A1, EHF, SRGAP1, SLC35E3, ATP6V1F, LAMC2, P2RX4, PPFIBP2, PARD6B, RHOQ, DTX4, SLC16A11, FUCA2, SLC22A5, POR, WFS1, ELFN1, CFB, MICU1, BAX, CYP1A1, CIAO3, PRXL2A, CCBE1, LYSET, NEURL3, BRI3, AIG1, HMGA1, ATP13A4, RALB, CNDP2, PTPN3, KLF5, BHLHE40, GLYAT, IFI30, SLC11A2, AHNAK2, CERS1, PADI2, PTGDS, ATP6V1A, KCNJ15, FOSL1, EEPD1, PRDX1, ACOD1, DUSP4, INPP5D, MEGF10, SLC20A2, CTNS, IL36G, LRRC8D, RITA1, MMP3, LRP8, ARL4C, MMP13, CTNNB1, HSPH1, IRAK2, OGDHL, HTR2A, WASHC5, PIK3R5, CD300LB, DHCR7, IL16, OASL, CD63, LRRC27, CCL8, CMTM3, COPRS, LRRN4CL, STRA6, PIP4K2C, VPS33A, RBM38, SQOR, NECTIN1, SMYD3, SLC39A4, PDE1B, SLC10A3, ATP6AP2, ATP6V1B2, LAYN, COMTD1, PMEPA1, TPP1, ENPP5, MFSD11, VPS8, HYAL1, MYO7A, TOMM20, UBTD1, ALG1, GET3, ADCY7, NEURL2, ABCC4, ABCC2, NKAIN1, NRXN2, PLA2G4A, TRIM63, VGF, RORA, LAMP1, GLUL, GPR137B, NAGPA, FNIP2, CCRL2, CCR1, EPB41, MFSD6, ITGB5, RBM19, CTDP1, SYN1, CD33, ABI3, GPR153, SNX30, DLGAP1, PDK4, UPP1, HS1BP3, LOXL2, WDR7, MMD, MVD, MAB21L3, SLC20A1, PITPNC1, NQO1, EFCAB6, PLCB2, CTSL, RDH13, GPAT3, NAGLU, SLC66A1, KLK6, GAL3ST2, ESD, NR1D2, SLC5A6, BAALC, ITPRIP, SYN2, TGFB1, PARVB, DYRK3, ANKRD33B, SNX8, RAB43, AAR2, PCDHGA1, RASGEF1B, GPATCH3, BDKRB2, KRT8, CYSTM1, MMP14, PGD, ZFPM1, GSR, LRRC14B, BMPER, SAT1, NAPSA, MMP10, RHOBTB2, TNNT2, FLVCR1, OIT3, ANKRD9, GABARAP, ENPP4, TYMP, TRPV3, CCDC194, HEXB, VPS18, MARK1, PLEKHM1, PRDX6, VNN1, SLC35H1, TXNL4A, SGCA, GSTO1, SLC35E4, SLC25A33, SERAC1, ACSBG1, TRMO, SLC7A11, KLHL24, LAMTOR1, GADD45A, LRRC4B, HSDL1, ASGR1, CBR3, SLC19A2, LRRC8B, OSTM1, CEBPB, ARHGEF10L, SNTA1, ORAI1, HPDL, CCR7, NLRC3, ATP6AP1, SMCR8, GBE1, REEP6, SORT1, CSTB, UVRAG, MYL6B, TRIM36, GRN, NWD1, TINAGL1, RNF185, GSTA4, BLVRB, FAM171B

Column: PTR-40-6154-s001.xlsx-Sheet1-Unnamed_85
Genes (989): TM6SF1, KIF11, GBP7, GAS2, CYP2S1, PDE4B, EFNA2, CNTLN, TSC22D2, FAM169A, PEG10, SFXN2, DLK1, AWAT2, PCYT1B, CENPK, BCLAF1, PNMA1, NPM2, CDSN, THSD7A, ZNF431, DCN, FILIP1L, PRPF38B, CRIP2, ADAM22, RGS5, ITIH4, ANXA2, TUBB2B, NUSAP1, SV2A, PRSS22, MASTL, IMPACT, PCM1, TNMD, PRND, SFI1, SMC1A, IFT74, WNT4, SCAPER, MUC2, CCDC18, TSGA10, GPR162, WT1, ECE2, C4B, MAB21L1, ATOH8, CERCAM, DOK3, CCDC148, H2AC6, CHST3, HPX, KIF20A, TCEA2, RBM25, LCTL, CCAR1, CFAP36, CMC4, ALCAM, TCEA3, PHYHIPL, PNISR, GABRE, WNT6, SPATA24, CDC20, ADD2, ARHGEF15, SLTM, ZSCAN18, SELENOH, FLRT3, KRT15, EBF3, SNAI2, RSRC2, ID1, REV3L, KNL1, FLRT2, TMEM255A, GPR85, IRF7, DLC1, MFAP5, PLEKHG4, VEPH1, MEDAG, RNPC3, SH3RF2, XAF1, MPHOSPH10, CCDC122, CEP83, DDO, OVGP1, ATRX, SLC27A3, H3C6, IKZF2, CALHM5, NR2F2, NHSL2, AOC3, NOL8, COL11A1, MSS51, PCDH19, RIF1, RBM20, H1-2, S100A1, POU2F2, B3GNT8, GLT8D2, MAMDC4, CFAP210, ARNT2, NCAM1, RTL1, LAMB3, SPOCK2, MSH5, AK5, ABCB11, CNIH2, PLCB1, DYNC2H1, PCDH18, PIH1D2, ECT2, BIRC5, OAZ3, EDN1, ROCK1, APC2, UVSSA, ADCY1, FAM124A, TPM4, ZFPM2, TXNIP, SEMA4G, CCDC112, FBXO5, ANKRD26, SH3BP5L, CCDC17, GPR88, PROB1, AHR, ARHGAP4, TTK, PI15, JRKL, GULP1, SNCG, RNF207, H2BC4, RNF32, DNHD1, ANKLE1, CCDC152, ASPN, FAM161A, NPNT, CCDC77, NSRP1, LRRC55, VGLL3, SLC1A3, H2BC18, TDRKH, PYGM, CFAP69, MATN4, SPATA9, DHRS9, CALCRL, SMC5, LMNB1, ASPM, LRRC71, CDHR1, DACT1, AMT, LRP2BP, SERPINE2, SMPD3, APOBR, FHL2, ATP6V1G2, LCAT, IL6, CLCF1, CLIP1, SPIRE2, IL11, KCTD9, ADRA2A, CCDC8, CDON, NCALD, MAP3K14, SPON2, TSPAN32, ADRA1D, LCT, SMC2, RBP2, CCNL2, IQGAP3, H3C4, NFIA, LCA5L, TSPYL4, POPDC2, CXCL17, CPT1B, MBNL2, KIF23, TNC, CLCN1, ZMYND15, HOXD4, H1-4, PIWIL2, DPF1, RBMS3, ZBTB20, ODF2L, TAF15, CBLN3, FHL1, SUSD2, FBXW10, ODR4, KIF4A, SGO1, CNTRL, CLDN19, ADAMTS1, BORA, SLAMF8, HES1, CCNB2, RGS2, ALDH1L2, STRIP2, SLC12A2, CEP70, HAS1, ACTA2, TTYH1, POLQ, CCDC62, KTN1, BRCC3, HOXD3, NEIL3, PAPPA2, SORBS1, ZNF292, CDCA3, ABCA4, FST, COL28A1, PPP3CA, CISH, RBP1, TPPP3, HSP90B1, HCN3, ARHGAP18, GBP4, H2AC11, PRR18, ARMC2, ADAM33, DEPDC1, GAB3, RNFT2, ACTG2, SEPTIN7, CALML4, TOP1, HEY1, ERBIN, EFCAB5, BRCA2, SEMA3A, DNAI4, RUBCNL, ZC3H7A, SMOC2, FBN1, LNX1, HMGN3, COL5A2, DBT, TRPM6, ALDOC, BOD1L1, BAZ2B, NPFF, IFI44, ECM2, MAPK8IP3, IL1RN, C4A, MYO1A, RYR1, CAPRIN2, CCL20, ZKSCAN3, SORBS2, TNFAIP6, MFSD2B, DDX60, PCDHGC5, UBE2C, PSD4, GPC6, MYL9, H2BC9, DLGAP5, POLN, COL27A1, TFAP2A, CREBZF, VILL, KIF15, GRB14, ARHGAP20, TTLL3, FAM135B, RBMX, SCN2A, PLEKHA4, KRT19, FBXO48, LENG8, CLEC2D, KMT5C, COX6A2, BMAL2, FXYD1, CD248, LPAR4, TMEM240, U2SURP, PITPNM3, ANO1, TSSK4, CELF3, CABYR, MYO9A, ADGRG6, CSRP2, SH2D5, DEK, ARID4A, COL3A1, YPEL4, SWT1, ARHGEF9, MFAP4, UNC13C, MYBL1, CYB561, SPACA6, KIF14, FAM131B, RASGRP3, HOOK3, HAS2, FCHO2, CEP290, CASP12, HERC3, TAGLN, TRPV4, KIF18A, ARSJ, GPC3, H3C14, EIF3A, CCL11, COL4A5, UPF3B, VAMP2, GLP2R, UPF2, TERF1, FKBP1B, SEMA6A, USP18, TRPV1, SERPING1, TMEM184A, STX1B, MX2, DIAPH3, MAP2, SNX32, ITGA1, MIS18BP1, IMPG2, CLIP4, RASL11A, AIF1, ECSCR, PRR22, ZAN, RCCD1, CLU, ANKRD37, H3C2, HACD4, ZBTB42, TLR1, FXYD3, CCDC141, GREM1, SVEP1, IL18, TTC14, NHS, GREM2, GOLGB1, PDE1C, TPR, APOD, SEC62, NSD1, MND1, DCHS2, ANKRD55, SCRN1, ELMO3, ITGA2B, KCNRG, SYT13, FBLN5, ARHGAP11A, RB1CC1, TMPRSS6, JAK3, PPP1R3C, ZMAT1, LRIF1, SEMA3F, LXN, KIF20B, MCAM, GGT6, KIRREL3, NKTR, OPN1SW, TG, SASS6, ANKRD16, PIF1, PLEKHN1, H2AC19, DGKA, PLCB4, H3C10, EIF5B, TGFBR3L, RAB36, SMIM40, IGSF9, DRP2, MPP2, TMEM86B, CACNB2, EBF1, EEA1, HOXA3, MAP2K6, SCML4, TIMP3, ANKRD12, CASP4, TUBB2A, ZFP57, FMOD, IFITM1, ANK3, CLVS1, PLAC1, ESCO1, PLA2G4B, ARHGAP5, CCDC66, SLC25A47, RSRP1, EPHA4, ADAMTS16, VDR, TRO, IGF1, CFAP251, CACNA2D1, GBP3, OSR1, ARHGAP33, S100A10, STAC3, ABI3BP, IL18BP, EFCAB8, SYCP1, FERMT3, TEX9, RGS16, MAPK11, CREB5, BRAF, LRRC4C, RADIL, SCLT1, PERM1, ZFR2, PDCD4, PIPOX, ZC2HC1A, CLMN, ARHGAP29, SEMA3C, CEP295, ADGRD1, PDE3B, S1PR1, RPGR, PLK1, ANLN, NES, RAB30, AGBL3, IGIP, CCDC88A, NAALADL1, H1-3, FSBP, OMD, CCN2, ADAMTS14, COL20A1, NEB, LARP7, OGN, WNT10B, UBD, MIIP, EFNB3, CCDC34, LFNG, SAMD9L, SLC43A1, CD34, CAV1, SDR39U1, TLR6, ITIH2, PHIP, SOCS2, HTRA4, CCDC74A, DOK2, SMC4, MX1, NREP, H4C14, OAS2, KRT13, PILRA, GADD45G, CEP170, RGS11, RTN4RL2, SKA1, SBSN, THOC2, PROKR1, EGR1, NDC80, NTRK3, PREX2, GJA5, SAT2, HOOK1, COL9A3, LSMEM2, AQP1, TNNI3, ODAD1, CNGA2, MXD3, ADAMTS10, TRABD2B, LAMB2, COL6A5, MYCBP, F8, PGBD1, SAG, RBBP8, NIBAN1, ZFP62, CDKN3, TM6SF2, CENPF, FADS3, APOL6, PALM3, MAP3K15, RNASEL, COL4A6, TRIM43B, IRF5, PRPF40A, TIPE1, ESF1, PRX, SH3TC2, SFMBT2, FNDC1, KLF12, KHNYN, CSPP1, NEMF, S100A11, GRPR, FUBP1, PSIP1, CDH17, LARS2, MUC1, SLC17A9, HECTD2, RBBP6, PPL, NPR3, TBX15, TSLP, SFRP2, MTSS1, MKI67, THY1, SYNM, GCC2, FOXM1, PRP4K, SELENOW, SYT12, WNT2B, B3GNT6, DZIP3, REXO2, SH2D4B, LGALS4, TPM1, CCDC82, APOH, SLC35G2, CELF5, GPC4, ADAMTS12, FMN1, RAD50, AGER, KRT7, SPAG1, H2BC13, F5, FAM13C, ECM1, PCDHGB1, AMOTL2, CAV2, PWWP3B, HOXA2, CDK3, HMGN5, GBGT1, ESR2, PHEX, ARHGAP19, PPP2R3A, STON2, GSTT1, LCORL, NOP58, CPAP, MATK, TUT4, HNRNPH3, PRC1, PKIA, H2AX, SPAG6, BSCL2, TMSB4X, ULBP1, GRIA1, CASP14, JAG1, ZFC3H1, CASP8AP2, NECAB3, ARID4B, CATSPER2, ID2, GPR173, ANKRD1, CAPNS2, CIP2A, RGS8, PGGT1B, CFAP100, EFNB1, CEP162, KIF5A, SEC31B, SPON1, YY2, RESF1, ADGRE5, AXDND1, PLA2G4C, PIEZO2, LPCAT2, FAR1, PTX3, CRELD1, SEC16B, BTBD8, CYP46A1, SPRY1, HIPK4, LUC7L3, LGI4, RSF1, EIF2AK2, HOXC13, SHROOM3, MAGI3, MAPK12, MTCP1, EFCAB3, NPPB, GBP2, ACTA1, GABBR1, NXF3, SPIB, PRRT2, IGF2, PLXNA3, TRPV2, RINL, MAN2A1, OFD1, MEGF6, ADAMTS6, SUGP2, CENPC, SORCS1, SGCD, WDR72, LRRC45, HNRNPH1, CARNS1, AFAP1L2, KIF21B, TUBA1A, DUSP8, COL5A3, NLRP2, RNASE10, SACS, SYN3, RBM26, H2BC8, GPR137C, NDRG1, FAM193B, SPATA1, TRIP11, IZUMO4, NRBP2, NIPBL, MAP1B, NCKAP5, KCNK3, ARMCX4, NEGR1, COL2A1, TLE2, NOTCH3, H4C9, FAT4, KLK14, DENND2D, FAM228B, KLF8, DPEP2, NOG, HGF, TPM2, ABCG4, THPO, SLC9A5, GRAMD1C, ABLIM1, MASP2, GDPD3, PAPOLB, PSD3, ATAD5, CEP112, SSB, HAUS3, DDX10, MTX3, SMARCA1, SLFN5, RASSF2, SMC3, GARIN1B, HMMR, KLHDC8B, PRPF39, CHRD, PARP16, CD46, KRT83, TMEM191C, HSF2BP, NCAPG, NEXN, AQP5, TINCR, SOD3, CCDC169, SRSF5, PCDHGC4, ADAM8, ENOX1, BCL11B, CRABP2, CARMIL2, TIAM1, DNASE1L2, DLX1, SEPTIN11, DNAAF3, DGKI, PRSS27, ARGLU1, SMC6, TMED5, CCNA2, GJB5, EEIG2, SPAG5, GPER1, CLN3, CAPS2, CWF19L2, LRRC17, BDP1, NUCB2, ARHGAP26, P4HA3, APLN, MMP9, SLC12A5, WFDC12, ACTN3, GSTT2, S100A7A, ITGB4, CDH11, CNGB1, RHBDL1, RAC3, TSTD1, ADAMTS5, MARCKS, IGSF6, PRRX1, TMSB10, TBX6, DQX1, G2E3, PNN, CENPE, INPP1, ZCCHC7, WDR38, ANKRD35, CCDC39, CRIM1, MPHOSPH8, SLC7A3, VCAN, RBIS, PYROXD2, CWC22, TROAP, KCNN3, SAMD5, TRAF3IP3, FABP5, RBM41, TEK, LDB3, CENPA, PRUNE2, COMP, SNED1, PNLDC1, ROCK2, TRIM66, GNB4, TAF1D, GALNT18, OGT, PKNOX2, PVRIG, STARD10, PTN, NFIB, ABHD18, CORO2B, DUSP5, GPRIN3, CYP11B1, CKAP5, PPIG, TUBB3, CRIP1, CEP55, FLT3LG, ID3, CDO1, TNFRSF18, MUTYH, UPK3B, PI16, RTL5, INHBA, AKAP9, ESCO2, BAAT, PCF11, LRCH2, PIBF1, ANGPT1, LRRCC1, GIPC3, PKP1, LUC7L2, LRRC75B, TBXA2R, MRAS, SHANK2, GLI1, GFRA2, H2BC6, SAP25, ACOT11, ADAMTS9, EMC9, NUP210L, ARHGEF39, SCN7A, FER

Column: PTR-40-6154-s001.xlsx-Sheet1-Unnamed_86
Genes (596): FUCA2, PLCB2, MMP13, CTSB, ZPBP, CREG1, SLC35E4, SWSAP1, IGFBP4, ST6GALNAC4, TNFRSF1B, GRTP1, OBSCN, SERAC1, MFSD11, PRXL2A, RAB31, GSR, HEXA, CALR3, HDAC5, CYB5A, PRDX1, XKRX, MMD, BDH2, MAP1LC3B, SLC40A1, EPS8, MFSD1, EEPD1, ATP6V0E2, SCG2, BRI3, GPR153, PLBD2, KLHL21, GSTA5, TOMM20, EPHX1, ZFAND2A, PPT1, CTNNB1, MIMS2, CD300A, TPGS1, SLC22A5, MYO7A, GPLD1, RASGEF1B, FTH1, TYMP, COPRS, FAM20C, SLC16A10, EFCAB6, FLCN, CCRL2, SAT1, CLCN7, RAB20, VPS8, LRRC24, SYNGR1, ATP8B3, FLVCR1, MEP1A, IL12RB1, GIPC2, SLC25A33, MANBA, CD68, GLYAT, KLF11, DTX4, LYSET, ITPRIP, ACSBG1, GLUL, KCNJ15, MRPL45, SLC25A44, RHOQ, NIPAL3, ZXDA, MMP14, IL16, ACOT13, OIT3, ATP6V1G1, BLVRB, PLIN4, CCR7, GLA, RNH1, PLB1, SLC45A4, GCH1, PINK1, FAM171B, BCAS3, ATP6V0A1, UBTD1, GDPD1, PTRH1, PHOSPHO1, FER1L6, IER3, TMEM205, TAF6L, MED28, ALS2, UVRAG, PRDX6, LAMTOR1, SLC41A3, DUSP3, CADM4, MLANA, ORAI2, CTSW, ATP6V1D, ATP6V1H, PXYLP1, CTDP1, DYRK3, AGT, PNPLA7, ENDOU, VNN1, CNDP2, PDE2A, VPS33A, SLC5A6, KHK, KRT76, GAA, MARCHF10, ASB4, ATP6V0D1, ORAI1, MFSD12, HAVCR2, TNS4, GDNF, MGAT4B, VAV3, ADI1, FNDC10, SLC11A1, VPS35L, GBE1, CFAP300, AOC1, C1QTNF5, NEURL3, SPNS1, VWF, ANKRD9, GET3, PRTG, TRNP1, PARD6G, FRAT2, NWD1, CNBD2, RAB5IF, SCO2, TSC22D1, INSIG1, NUDT15, DUSP2, PTCH2, WDR81, FMNL3, GPC1, CORO1B, TCF23, MERTK, FTL, PLIN2, LRP10, GNS, DUSP4, MMP2, OSER1, RNF185, MREG, SLCO4A1, TEC, BAALC, CTSL, OLFM1, ZXDC, OGDHL, TMEM192, CCL8, ADAMTSL2, FBXO32, NAGLU, KLK6, NEURL2, GSTO2, RRAGC, PPFIBP2, WDR7, PDK4, TBC1D17, DEDD2, GSTA2, ERO1B, MAOA, OTOG, LAPTM4B, CTSA, VPS18, DPEP1, BCL2L15, BAMBI, GAL3ST2, CSTB, ALDH1A1, DDRGK1, GRN, RORC, TMEM98, SLC16A13, TXNDC16, TOM1, TMTC4, GSTA4, HSCB, PLD3, SRGAP1, SYN1, SNTA1, CPT1A, UGT1A8, FAM76A, CYFIP2, RENBP, ATP13A2, TRIM63, HMGCS2, LRRN4CL, RIN2, M1AP, NLRP10, SLC25A10, ATP6V0B, MIEN1, LIPA, LRRC8D, TIFA, MAB21L3, HSDL1, CD63, SMYD3, ATP13A4, DNASE2, SLC66A1, CD38, ITPRIPL2, VMA12, ZNF394, RAMP3, KLHL38, THBS2, LOXL2, SAYSD1, SPG21, BAX, PCDHA9, ABHD4, GPR149, SGCA, PEPD, NAGPA, GALR2, GLMP, GNPTG, RORA, CLBA1, CST3, NAPSA, PITPNM2, CD93, CTNS, TMEM119, FGFBP1, ASGR1, ATP6AP2, ZFYVE26, ABCB6, PAFAH2, GALM, HS1BP3, CERS1, MMP8, ENPP5, ABCC4, GGA2, MEGF10, DPT, CYSTM1, PPP2R5A, SMCR8, TPP1, SQSTM1, TIMP4, SLC15A4, DLGAP2, SLC8B1, SGSM3, SCARB2, SPEN, RHOBTB2, CYTH3, ELFN1, SLC48A1, PMEPA1, PDE1B, NPC1, UAP1L1, KRT8, SGPL1, SLC16A11, ACOD1, AMDHD2, ELOVL4, ABCC2, DNMT3L, OASL, LY96, SLC35E3, ADCY7, PIP4K2C, RNASE1, CHST11, PCDHGC3, IKBKG, TECTA, PTPRE, KRT16, SORCS2, CUEDC2, SEMA5A, SLC35F6, MICU1, DNAJC12, ATP6V1B2, GSTA3, TMEM38B, SNX30, AEBP1, UBC, INSL6, OLR1, NEO1, ATP6V1F, CCDC22, SGSH, TUBA4A, RAB43, GYG1, FGFR1, GSTO1, DLGAP1, UFSP1, TDRP, CCDC194, MMP3, TRAPPC2L, ATP6V1C1, GNPDA1, LEF1, SRPX2, GSTA1, CLN8, HVCN1, SYN2, MROH1, CEBPB, CTSK, CRACR2A, RHOD, ABHD12, SSTR5, PRR7, CYP1A1, S100G, RBM38, TMEM202, ACAA2, LGMN, LCP1, PTGDS, NPY1R, SLC22A23, TRMO, MFGE8, MINDY1, SAMD12, INKA1, RUSC2, PCDHGA1, PLIN3, STEAP4, ATP6V1A, MOAP1, XYLB, TMEM150A, TAGAP, GALC, LAMC2, SLC11A2, TXNRD1, CLDN4, FAM180A, MFSD6, SUMF1, SRXN1, PCYOX1, ETS2, CTSZ, SLC61A1, CCDC3, SLC1A2, BDKRB2, RNF157, DBP, ADAMTS7, GCLM, LRRC14B, HEXB, EPB41, IFI30, CD300LB, NLRC3, GPX4, CDK5R1, SLC38A7, IRAK2, SORT1, TSKU, DUSP28, HPDL, LAMTOR4, BHLHE40, KCTD19, AHNAK2, PADI2, WFDC3, MMP10, SLC7A7, DEPDC7, MGST1, LRRC4B, CNNM2, SLC17A5, HTRA3, MOCOS, CLN5, ZDHHC14, TNNT2, ALDH3A1, PARVB, CFB, DHRS3, TINAGL1, CD33, P2RX4, SELENOP, BMPER, NEU1, DPP7, CDK2AP2, H2BC12, LGR6, CTSD, ALDH2, GABARAPL1, B3GNT2, MRGPRE, RNASEK, SCAND1, MARK1, PTTG1IP, PGD, ACOX2, FAM50A, ESD, SLC20A1, TMEM179, IBA57, CMTM3, SLC2A6, MOSPD1, TCN2, CYP26B1, TNFRSF21, HEBP1, ITGB7, ENTPD5, CAMK2A, RALB, FOXF2, GRINA, ARHGEF10L, RAB3IL1, HOMER3, MAPKAPK2, CBR3, VTCN1, DHTKD1, WBP2, TLR4, SLC39A4, PARD6B, PLA2G4A, EYA1, RETREG2, SIRAL1, EHF, RBM19, AAR2, OSTM1, PLET1, COMTD1, PTGS2, ZFPM1, ABI3, BCKDHA, ALAS1, STRA6, SLC16A5, KLHL24, CDPF1, MAMDC2, ALG1, ZNF418, RND2, DHCR7, NQO1, SQOR, TNS1, MOCS1, TGFB1, ATP7A, XDH, TBC1D2, PMM1, ITGB5, TMEM229B, NRXN2, IL36G, HMOX1, GCLC, ATP6AP1, SLC20A2, RASA3, RNF183, VPS11, PITPNC1, ETHE1, PSAP, TMEM158, CHPF2, SLC35H1, ST6GAL1, ALOXE3, KLHL30, GSTM1, TALDO1, LAMP2, AIG1, GBA1, SLC46A1, VAT1, LARGE1, GABARAP, UPP1, FNIP2, SORD, WASHC5, LAMP1, MPEG1, GPATCH3, CRY1, SBK1, IL1A, LIF, CAT, MCOLN1, ITGB2, SNX8

Column: PTR-40-6154-s001.xlsx-Sheet1-Unnamed_87
Genes (1051): FBXO5, OAZ3, GPC3, AXDND1, CUL9, WFDC12, TUBB2B, SPC24, NIBAN3, DUSP8, PLK4, GLIS2, HSP90B1, TRIM43B, GAS2, ADAMTS14, SYNE4, ANKRD26, ACOT11, COL9A3, STC2, IKZF2, GPR137C, POLE, EFCAB3, EEA1, ZFPM2, PPP3CA, PRX, YPEL4, MUTYH, GPER1, LAMB3, HMGB2, PRSS27, LRRC4C, FAM13C, TTC14, H3C14, TOP1, MEGF6, SEC62, CDSN, IFI44, FNDC1, CD72, PAPPA2, PIM2, LCA5, TRPM6, KIF5A, CNIH2, RBMS3, KIF4A, RAC3, CDO1, DEK, TTK, GBGT1, TBC1D31, SEMA4G, CRIM1, SYCP1, ANKRD55, NOP58, IGF1, BUB1, KIF23, CCNA2, GABBR1, MTFR2, LGALS4, GLI1, CKLF, NEMF, CNTD1, FNDC7, STRIP2, BST1, TK1, TPPP3, LRP2BP, PCYT1B, EFCAB11, TEK, LCA5L, ANKLE1, ATOH8, MAPK8IP3, IGSF9, NECAB3, DRP2, AVIL, MUC2, PDE1C, FAM169A, TMSB10, FXYD3, PCDH19, SLAMF8, TMEM278, KLK14, COL6A5, VCAN, SLC7A5, SLC9A5, ITGB4, TPR, MTX3, TM6SF1, ODF2L, HES1, S100A10, ADAM8, GBP4, LRCH2, ADAMTS10, MND1, VILL, KTN1, GATA3, SFMBT2, CENPK, ECM1, ZFP57, ID2, ATP2A3, UPK3B, COX6A2, RBM25, NLRP2, PKMYT1, PSIP1, INPP1, RUBCNL, NUSAP1, CMC4, CLIP4, IL11, RASGRP3, RBBP6, AHR, DOK3, NUP210L, ARHGAP11A, SEMA3G, ARHGAP5, AURKA, FSBP, BRCC3, ADRA1D, NIBAN1, MAP3K14, FAM124A, PRPF38B, ANKRD16, PRELID2, LUC7L2, CYBRD1, AMT, UPF2, TRPV2, BMAL2, SPATA9, FAT4, MAP2, CFAP100, KIF5C, MMP9, GABRE, AOC2, HOOK1, MYBL1, GRAMD1C, H2AX, SPON1, PLEKHA4, TIMP3, KIF11, HMGN3, FAM89A, PRRC2C, KNL1, CFAP251, ZC2HC1A, HSPA12A, NR2F2, CRELD1, ZKSCAN3, PDE4B, COL5A3, VAMP2, ADAM33, TMED5, SPAG5, ARHGAP19, BIRC5, CCAR1, PERM1, SOD3, MKI67, PLP1, ARMCX4, CWC22, SNRNP48, DDX60, KIRREL3, PLCB4, GNG3, IQANK1, SPON2, AMN1, KIF20B, MFSD2B, EDN1, BRAF, ZC3H7A, PRUNE2, PRSS22, ADAMTS9, SPRR1A, FST, GOLGB1, BSCL2, CCSAP, FLT3LG, CD46, SNED1, SWT1, CEP83, L1CAM, USP18, ITGA1, RGS8, B3GNT6, ADD2, WDR72, PLCB1, ARHGEF15, FMOD, CASP4, DPF1, MXD3, SPATA1, ADAMTS1, SGCD, SPATA24, HSP90AA1, SAXO4, CCDC66, BARD1, SUV39H2, FHL2, SLC27A3, FBN1, STX1B, H1-4, CCNL2, CCDC73, DCHS2, SCAPER, DENND6B, SRSF11, DGKI, PROB1, PARP16, ZSCAN18, GGT6, EMC9, CCL11, PGBD1, MUC1, CACNA2D1, SEC16B, SCRN1, AKAP5, CALCRL, DKC1, PDE8A, HERC3, STARD10, CLU, AQP5, CFAP69, EBF3, MATN4, CKAP2, CUBN, RNF207, DDO, LFNG, PNMA1, BRCA2, OIP5, U2SURP, ECM2, PKP1, EFCAB5, THY1, IQGAP3, NCAPG, P4HA3, RBM26, SLC43A1, DNHD1, SMC6, MAP1B, MNS1, CCDC141, ESCO1, HAUS3, APOH, NCKAP5, SUSD2, E2F7, TINCR, MAP3K15, JPH2, CENPQ, ABI3BP, TNMD, ZMAT1, LRRCC1, TUT4, SEMA3F, FILIP1L, TDRKH, POU2F2, SPC25, TSPAN32, DDAH1, TMEM184A, MAP2K6, KCTD9, THOC2, FER, KRT15, RTL5, RBM20, DLGAP5, RBBP8, PLEKHG4, GRIA1, CATSPER2, PLA2G4C, ARHGAP18, UBE2C, CELF5, UNC13C, ULBP1, COL20A1, FAM131B, SCN7A, PVRIG, SEMA3C, S100A7A, SAPCD2, CCDC82, RBMX, ARID4B, MBNL2, KIF15, ARHGEF9, CEP55, STON2, NEIL3, UCN2, SHCBP1, CLMN, SASS6, SHANK2, PIMREG, SV2A, DDX10, FMN1, PGGT1B, SLC12A5, CDHR1, GPC4, RAB39B, NOVA2, CERCAM, ANKRD35, SSB, CIP2A, RALGPS2, SAP25, DCN, BCO2, PRRT2, ECSCR, PPP1R1B, ASPN, GALNT18, KCNK3, SERPINE2, ESCO2, CEP152, NOL8, COL2A1, ISM1, NNAT, OAS2, GAL3ST4, MCUB, AURKB, ALDH1L2, CACNB2, LCORL, CCDC18, DLX1, HOXD4, THPO, MYL9, ZUP1, CABP1, CCNB2, MYO19, MAPK12, INTS6L, CARNS1, PIF1, MEDAG, FHL1, DQX1, ZCCHC7, POLA1, CLN3, HEY1, MX1, LAG3, DLC1, KCNRG, TSTD1, HECTD2, RINL, SLFN5, ATP1B2, DRC8, TBX6, MLF1, CELF3, SENP6, PAXBP1, MSS51, DNAI7, NXF3, PLPPR3, GNL2, LRIF1, PPP1R3C, KIF18A, PROKR1, HAS1, PPIG, GDPD3, TNFAIP6, CEP290, ZFP37, RTN4RL2, CDKN3, KATNAL2, SOCS2, TNFRSF18, PRR22, NRM, ABCA4, CATIP, OMD, AOC3, TBX15, MCAM, PLA2G4B, RAD50, DLK1, EFNB3, GEN1, TSLP, TTYH1, IFT74, FBXO48, COL28A1, CASP8AP2, ARHGAP4, ZKSCAN2, TNFRSF25, KIFC1, SKA1, MYEF2, EFR3B, NSD1, CLCN1, TERF1, KCNJ14, RAB30, RAD51AP1, THSD7A, CFAP36, LRRC71, ANK3, REXO2, TPM4, TRABD2B, TMEM191C, PYCR1, RIF1, H2AC19, H2AC11, TFAP2A, CHRD, NPNT, SNX32, OVGP1, ZCCHC3, LARP7, TRO, CCP110, ASPM, RGS11, RHO, NPM2, BOD1L1, ADRA2A, LMNB1, TCEA2, WDR38, FBXW10, EIF3A, SORCS1, TASOR2, ELMO3, CHST3, RNFT2, RBIS, NAALADL1, LGALS2, CBLN3, ATP6V1G2, OSR1, NPR3, REV3L, ARGLU1, SERPING1, TSC22D2, ACTG2, TG, GLP2R, KCNAB1, RWDD3, PTX3, KRT19, H1-3, H4C11, VEPH1, ATAD5, JAK3, DUSP5, WT1, SMPD3, NSRP1, NIPBL, HNRNPH1, ZFP62, TACC3, NHSL2, AGER, ETV1, GALE, TRIM17, CCDC17, RSRC2, SBSN, PIK3C2B, SFXN2, DNTTIP2, SH3TC2, MTCP1, TRPV4, RSRP1, H2AC6, SRRM2, S1PR1, RESF1, COL5A2, PTN, MRAS, CD24, SEPTIN7, CLIP1, DGKA, IFITM1, TMEM236, CNGA2, CAPS2, ID1, DENND11, CYP2S1, ITGA2B, FAM227A, OFD1, SGPP2, SMC4, GBP7, CEP70, HOXC13, CCDC74A, PIPOX, ECE2, H3C2, FANCB, WNT10B, LXN, DIAPH3, SELENOW, SH3KBP1, LDB3, SYNM, GPC6, SAMD5, TUBA1A, MPHOSPH10, GLT8D2, PCDH18, SLTM, MSI2, ARHGAP20, PRKCG, RNASE10, PCF11, DOK2, OPN1SW, SELENOH, SMC1A, TUBB3, NOTCH4, GFRA2, SPACA6, FGFR3, TPM1, TAF1D, CDK3, AMPD1, EGR1, CEP162, PLAC1, TTLL3, RNPC3, EGFL8, CENPP, ADAMTS16, ZWILCH, AKAP9, LGI4, MASTL, LRRC17, IGIP, PKN3, OGT, H2BC9, KCNN3, CFAP210, ABHD18, ALDOC, TXNIP, SCLT1, DNAJC21, CNGB1, CALML4, WNT4, TMEM255A, PARPBP, PNISR, LCAT, TEX9, HOOK3, CAPRIN2, UVSSA, PHF19, SRSF5, APLN, SMC3, DNAAF3, CKAP2L, BBOF1, ANKRD12, CLEC2D, NEGR1, CFP, ACRBP, CREBZF, ELOVL6, IMPG2, CAV2, CREB5, ZGRF1, PRKCA, MTSS1, GPR162, KLHDC8B, MAB21L1, LCTL, GPR173, DBT, TMEM86B, ABCB11, PRND, NUF2, KCNIP4, HMGN5, PAPOLB, CENPA, KIF22, NEXN, GIPC3, ARNT2, DNM1L, PDCD4, MIS18BP1, SLC39A2, PRPF40A, ARSJ, POP1, WNT2B, INHBA, PILRA, FAM228B, NOTCH3, NUCLEOLIN, AIF1, MPHOSPH8, OGN, SLC1A3, ESPL1, PWWP3B, KLF8, TRAF3IP3, TSPYL4, CCDC62, TLE2, NPFF, YY2, ZFC3H1, SMIM40, CSF2, CAMK1D, FANCA, MYO9A, PRP4K, FAM161B, CDC20, ANKRD37, CHMP4C, PRR11, C4A, FES, CEP112, SUGP2, SAMD9L, TAF15, NFIB, TRIP11, LMTK3, MX2, EIF2S2, COL4A6, GREM2, IRF5, KNTC1, DHRS9, CASZ1, ANKRD1, MAMDC4, DEPDC1, PI15, IFITM5, NRBP2, RSF1, TMSB4X, CDC25C, MYO1A, BTBD8, SNCG, GULP1, DZIP3, ADAMTSL4, ARHGEF39, SYN3, CD248, POLQ, H4C14, NDC80, CWF19L2, ODR4, COL27A1, ZNF431, KLK10, CENPC, ITIH2, CORO2B, SPDL1, KLF12, CCDC112, RHBDL1, MASP2, GCC2, CRIP1, TCEA3, P2RX3, FZD4, KIF2C, VDR, FXYD5, CENPH, AGTPBP1, PLEKHN1, EPHA4, FOXM1, PKNOX2, FUBP1, CNTLN, MRNIP, SH2D5, H2BC18, GPR85, BCL11B, SORBS2, HNRNPH3, H3C4, NKTR, EEIG2, BORA, PRIM1, CDCA3, ARHGAP33, PI16, UPF3B, LNX1, NPPB, COL3A1, H2BC13, LEO1, SPAG1, SPA17, PNN, ADGRE5, SGO1, SMARCA1, ARHGAP29, MIIP, KRT13, CCDC88A, PITPNM3, PRC1, HOXA3, CXCL17, SPIRE2, TSSK4, ANLN, HTRA4, NTRK3, DHFR, PRRX1, H2BC6, ADGRG6, SNAI2, POLE2, TROAP, CENPF, APOL6, JAG1, ROCK1, IMPACT, GPR88, NUCB2, SLC35G2, CARMIL2, KHNYN, RCCD1, RB1CC1, CIT, TAGLN, ARMC2, PHYHIPL, SCN2A, SLC24A5, FXYD1, CEP170, CENPT, PCLAF, ANXA2, NPC1L1, DYNC2H1, RGS2, PALM3, ARID4A, CYP46A1, H2BC4, ADAMTS5, CLDN19, G2E3, FAM193B, TSPAN2, AMIGO2, SEPTIN11, GADD45G, RTL1, RBM41, CDA, ZNF292, KIF21B, HGF, FUZ, FAM135B, LY6D, CEP72, EFCAB8, LRR1, CYP11B1, TUBB2A, IL1RN, ENOX1, DNAJC2, CAV1, SYT12, PRPF39, HPX, SEPTIN1, FCHO2, PNLDC1, NCALD, SPRY1, PSD4, GGT7, CENPE, GJB5, ESF1, JRKL, EPRS1, FERMT3, LRRC75B, CLCF1, AQP1, SOX9, KIF20A, HMMR, IZUMO4, CCDC34, COX20, ID3, ROCK2, RNF144B, CDH17, TNC, SOX11, KIF14, SVEP1, LUC7L3, CLSPN, GARIN1B, PHEX, PLK1, SFRP2, CCDC169, PPFIA4, PKIA, IL18BP, RYR1, TNNI3, CNTRL, TRIM71, S100A11, MAGI3, PPOX, SEC31B, RGS16, FAR1, PIBF1, CYB561, CCDC77, HAS2, SMC2, BDP1, SLC7A3, MYCBP, MAPK11, CSPP1, EBF1, LPAR4, EGF, RPGR, NDRG1, PTGER1, TPX2, F8, GNA14, RARRES2, EIF5B, AGBL3, CCL20, MAN2A1, ADAMTS12, RAD9B, CCDC39, DNASE1L2, COMP, FLRT1, LSMEM2, LRRC55, FLRT2, BRIP1, CKAP5, GARIN1A, HOXD3, GRPR, UHRF1, ABCG4, ADAMTS6, ATRX, PLXNA3, BCLAF1, CALHM5, LRP2, EEF1AKMT3, CCNE2, RAD54B, IL6, PEG10, PHIP, GLDC, NCAM1, HTATIP2, H2BC8, PPL, CDCA2, CEP295, TGFBR3L, HCN3, PREX2, PSD3, POLN, DENND2D, ZAN, TM6SF2, PCM1, TLR1, LPCAT2, LENG8, KRT83, CPAP, SMC5, ECT2

Column: PTR-40-6154-s001.xlsx-Sheet1-Unnamed_88
Genes (602): HAVCR2, SBK1, IER3, CD63, AMDHD2, ABCD2, SYNGR1, RUSC2, GPR137B, TMTC4, MMP10, KLK6, KRT76, P2RX4, PEPD, LRRC8D, FRAT2, PGD, HVCN1, THBS2, RNF157, NRXN2, SNTA1, ENPP5, GALM, CLBA1, CBR3, RBM38, OBSCN, CYFIP2, NEURL2, PDK4, ATP6V1A, SLC5A6, TXNL4A, KLF11, SAYSD1, LAMP2, CARD14, HMGA1, ABI3, ERO1B, NLRC3, VPS11, SMCR8, CD38, GRTP1, GLYAT, SLCO4A1, MIMS2, ANKRD33B, CCDC3, ADGRF5, TCN2, SLC16A11, PLIN2, PLET1, LCP1, ENPP2, CYP1A1, SRPX2, ATP8B3, FGFR1, GADD45A, SLC11A2, ATF3, NAGLU, DHTKD1, TMEM38B, DPEP1, DUSP9, MERTK, CMTM3, TRNP1, SCO2, ZXDC, TNNT2, OSER1, ELFN1, PRDX6, TXNRD1, MREG, DUSP3, FLCN, BHLHE40, MGAT4B, ACOT13, SLC16A10, VPS18, LRRN4CL, ORAI1, EVA1C, NHLRC3, MFSD12, SLC40A1, IL16, EFCAB6, LRRC24, TECTA, CCR1, MYO7A, CLN8, MBNL3, ITGA7, CTDP1, TMEM158, TMEM150A, RND2, PLB1, GSTA5, PIP4K2C, OSTM1, MINDY1, OASL, CIAO3, PTGDS, TMEM179, VPS26A, ENTPD5, PTGS2, PROCR, RAB20, TRIM63, VNN1, GLA, XDH, IFI30, ZFPM1, SAMD12, LYSET, ADAMTS7, H2AC19, PHOSPHO1, VPS13C, EEPD1, VTCN1, CLN5, TBC1D2, DNASE2, MANBA, CYP26B1, SRXN1, PLAUR, GIPC2, COMTD1, PPP1R15A, SLC35F1, TNS4, SLC10A3, MRPL16, NEO1, CNNM2, CTSL, SLC25A44, OLR1, RBM19, TAF6L, RITA1, ITGB5, CDPF1, SLC17A5, CD68, MAMDC2, TIFA, EHF, SEMA5A, LAMC2, PLBD2, UFSP1, ATP13A4, XKRX, HSDL1, IKBKG, PLA2G4A, PLD3, SLC25A10, CAMK2A, COPRS, UBTD1, IL1A, SGPL1, GNPTG, TRAPPC2L, SLC19A2, CRACR2A, CCDC86, HK2, PARD6B, RASGEF1B, BRI3, IGFBP4, CPT1A, CD300A, CYTH3, RRAGC, FLVCR1, RAP1GAP, ASGR1, GCLC, PLEKHM1, VMA12, RIDA, P2RY2, GBA1, MMP14, RETREG2, MARK1, MMP3, HMOX1, CHPF2, SLC39A6, EYA1, PCDHA9, CNDP2, SCAMP1, INSL6, MTFR1L, SQSTM1, VWF, ATP6V1H, TINAGL1, MOSPD1, CD93, GCLM, TCF23, VGF, NKAIN1, IRAK2, GLUL, CYSTM1, ZXDA, LIF, HTRA3, ADCY7, ITGB2, CERS1, PDE1B, VAT1, UGT1A8, CADM4, IL12RB1, CSTB, HMGA2, MRGPRE, SLC16A5, CCR7, HLF, MOCOS, TGFB1, MAFF, TXNDC2, MOCS1, PMEPA1, TMEM202, SQOR, FMO5, FNIP2, SERAC1, ITGB7, CTNNB1, UVRAG, VASH2, ATP6V1C1, MAB21L3, LRRC14B, RENBP, WDR81, LARGE1, CTSK, CTSA, PITPNC1, GPC1, ALDH3A1, ATP6V0B, STRA6, MFSD11, LAPTM4B, NR1D2, GDPD1, GPATCH3, SLC11A1, TNFRSF21, LRRC4B, RNF185, ACOX2, GPR153, NAGPA, MCOLN1, GSTA2, AHNAK2, SMYD3, KCTD19, ARHGAP24, ACSBG1, ARHGEF10L, KLHL38, DNAJA4, LRRC8B, MAP1LC3B, SPNS1, VPS37B, TNFRSF1B, PLIN3, MRPL45, MAPKAPK2, ZNF394, KLHL24, ORAI2, PTPN3, ZNF418, EPB41, SLC8B1, RNF128, PCDHGA1, GLMP, FMNL3, ATP6AP1, TMEM229B, M1AP, HPDL, LGR6, SRGAP1, MLANA, CTSD, C1QTNF5, SGCA, BAX, SLC39A4, SPTBN4, TLR4, MMP13, VAC14, ATP7A, ALS2, SLC7A7, FAM20C, DYRK3, UPP1, GDNF, RNH1, RALB, CCRL2, NQO1, ZMYND12, ATP6V0D1, CTSW, ATG9B, ITPRIPL2, HMGCS2, ADAMTSL2, WASHC5, CCL8, DUSP2, ABCB6, PCYOX1, ADI1, TMEFF1, ADH7, UBC, TUBA4A, NYX, TOMM20, UAP1L1, FTL, CEBPB, RNASE1, ABR, TYMP, SIRAL1, FGFBP1, RNF183, TRIM36, SLC38A7, HTR2A, ETS2, SLC25A33, RSAD2, SLC35E3, MEGF10, MARCHF10, LY96, GPAT3, B3GNT2, SUMF1, SLC48A1, FAM171B, SPG21, TOM1, MMP2, BCL2L15, WFS1, KLHL21, MEP1A, GRINA, SORT1, CD300LB, CSRNP1, ETHE1, PARD6G, PITPNM2, CTNS, SLC35E4, ABHD4, RHOBTB2, NHP2, GSTA1, AVL9, CLCN7, ARHGAP22, KLF5, DLGAP1, SLC1A4, BDH2, ESD, ALAS1, RORA, CCDC194, ARHGAP44, MFSD1, MAOA, CRY1, FOSL1, LRP8, GSTM1, PLIN4, MMD, GRN, LGALS8, SLC22A5, HS1BP3, INSIG1, DHRS3, LEF1, PRDX1, BID, PTRH1, GAL3ST2, RIN2, KCNJ15, SLC35H1, VPS8, EPPK1, AAR2, PTTG1IP, MPEG1, VPS33A, SLC46A1, CHST11, GPX4, IFIT2, ANKRD9, RDH13, FER1L6, SYN1, PLCB2, VAV3, MFSD6, HOMER3, GET3, AOC1, ATP6V0C, ALG1, SSTR5, CNBD2, CD33, OLFM1, SNX30, DTX4, NPC1, GBE1, DEPDC7, SLC66A1, SLC7A11, HSPB8, CTSZ, EPS8, ABHD12, GSTO1, KRT16, AIG1, DLGAP2, PADI2, GABARAPL1, CAT, PRKAR1B, ALS2CL, SORD, LAMTOR1, CCL5, TIMP4, KRT8, BDKRB2, LOXL2, IL36G, LAMP1, TPP1, CYB5A, SLC20A2, S100G, ATP6V1B2, DNMT3L, PARVB, SLC45A4, GSTA4, TLCD2, HSPH1, GALR2, ACAA2, DEDD2, OIT3, PGAM2, ATP6V1D, TMEM192, ITPRIP, TRMO, SLC39A10, ARL4C, LAMTOR4, ABCC4, WFDC3, GSR, IL18RAP, ATP6AP2, GYG1, GSTO2, RHOQ, NEURL3, TDRP, GAREM2, FAM180A, HEXA, CLCN5, SLC1A2, GCH1, OGDHL, ETV4, RAB43, KLHL30, FNIP1, GNS, NEU1, DPT, ABCC2, MMP8, NLRP10, SLC20A1, LIPA, TALDO1, DUSP4, BLVRB, RAB5IF, ACOD1, GNPDA1, SLC22A23, SYN2, ATP6V0E2, GSTA3, SLC61A1, GALC, LAYN, TTLL7, ALOXE3, ATP6V1F, CREG1, DPP7, HEXB, PRTG, ZFYVE26, PNPLA7, ENPP4, TSKU, CELSR1, ATP6V1G1, NUDT15, CALR3, CTSB, EPHX1, PRXL2A, GGA2, SCARB2, LGMN, RAMP3, BAALC, SAT1, LVRN, RAB31, PPFIBP2, FAM50A, MROH1, MGST1, SCG2, SNX8, SERP2, SORCS2, USP39, FUCA2, PIK3R5, PSAP, GAA, ZFAND2A, WDR7, NAPSA
